Paper: PMC9307320 (part 12 of 25)
Source: Rummagene, which extracts columns of genes from supplementary tables. Genes are given as human symbols even where the study used another organism, and not in the table's order.

Column: si_table_6_ddac043.xlsx-T-cell-ensembl_id
Caption: (n = 10) and neovascular AMD (n = 2) donors across all cell populations (**Supplementary Material, Table S6**)  Click here for additional data file
Genes (1420): AAK1, ABCF1, ABHD17A, ACAP1, ACTB, ACTG1, ACTN4, ACTR2, ACTR3, ADAR, ADGRE5, ADSS2, AFF4, AHI1, AHNAK, AHSA1, AKAP13, AKAP17A, AKAP9, AKIRIN1, AKNA, ALG13, ALOX5AP, AMD1, ANAPC16, ANKRD11, ANKRD12, ANKRD37, ANKRD44, ANP32B, ANP32E, ANXA1, ANXA11, ANXA2, ANXA5, ANXA6, AOAH, APBB1IP, APMAP, APOBEC3G, APOL6, APRT, ARAP2, AREG, ARF1, ARF4, ARF6, ARGLU1, ARHGAP30, ARHGAP9, ARHGDIA, ARHGDIB, ARHGEF1, ARID1B, ARID4A, ARID4B, ARID5A, ARID5B, ARIH1, ARL4A, ARL4C, ARL6IP1, ARL6IP5, ARLN, ARMCX3, ARPC1B, ARPC2, ARPC3, ARPC5, ARPC5L, ARPP19, ARRDC3, ASH1L, ATF3, ATF4, ATF7IP, ATG12, ATG2A, ATM, ATOSA, ATP1A1, ATP1B3, ATP2B1, ATP5F1A, ATP5F1B, ATP5F1D, ATP5F1E, ATP5IF1, ATP5MC2, ATP5MC3, ATP5ME, ATP5MF, ATP5MG, ATP5MJ, ATP5MK, ATP5PD, ATP6V0E1, ATP6V1G1, ATRX, ATXN1, B2M, B4GALT1, BACH1, BAX, BAZ1A, BBLN, BBX, BCAS2, BCL11B, BCL2, BCL2L11, BCLAF1, BDP1, BHLHE40, BICDL1, BIN2, BIRC3, BLTP1, BOD1L1, BPTF, BRAF, BRD1, BRD2, BRD4, BRD7, BRD9, BRK1, BST2, BTF3, BTG1, BTG2, BTG3, BTN3A2, BUB3, BUD31, BZW1, C11orf58, C12orf57, C12orf75, C16orf54, C19orf53, C1orf56, C6orf62, C9orf78, CACYBP, CALM1, CALM2, CALM3, CALR, CANX, CAP1, CAPN2, CAPZA1, CAPZB, CARD16, CASP4, CASP8, CAST, CBLB, CBX3, CCDC186, CCDC59, CCDC85B, CCDC88C, CCL3, CCL4, CCL4L2, CCL5, CCND2, CCND3, CCNH, CCNI, CCNL1, CCNT1, CCR7, CCSER2, CCT2, CCT3, CCT4, CCT5, CCT8, CD164, CD2, CD247, CD37, CD3D, CD3E, CD3G, CD44, CD46, CD47, CD48, CD52, CD53, CD55, CD63, CD69, CD7, CD70, CD74, CD79A, CD81, CD83, CD8A, CD8B, CD96, CD99, CDC37, CDC42, CDC42EP3, CDC42SE1, CDC42SE2, CDK11B, CDK13, CDK2AP2, CDKN1A, CDKN1B, CDV3, CEBPB, CEBPD, CEBPZ, CELF2, CEMIP2, CENPC, CFL1, CFLAR, CHCHD10, CHCHD2, CHD1, CHD2, CHD4, CHMP1B, CHORDC1, CHST12, CIAO2B, CIB1, CIRBP, CIRSR, CITED2, CLDND1, CLEC2B, CLEC2D, CLIC1, CLIC3, CLINT1, CLK1, CLTA, CLU, CMC1, CNBP, CNN2, CNOT2, CNOT6L, CNTRL, COMMD6, COPA, COPE, COPS9, CORO1A, COTL1, COX17, COX20, COX4I1, COX5B, COX6A1, COX6B1, COX6C, COX7A2, COX7B, COX7C, COX8A, COXFA4, CREBRF, CREM, CRIP1, CRTAM, CRYBG1, CSDE1, CSNK1A1, CSNK1D, CSRNP1, CST7, CSTB, CTNNB1, CTR9, CTSC, CTSS, CTSW, CUL3, CUTA, CWC25, CWF19L2, CXCR4, CYBA, CYCS, CYLD, CYRIB, CYTH1, CYTIP, DAD1, DAZAP2, DBI, DCTN6, DDIT3, DDIT4, DDT, DDX17, DDX18, DDX21, DDX24, DDX27, DDX3X, DDX3Y, DDX46, DDX5, DDX6, DEDD2, DEK, DENND4A, DHRS7, DHX36, DIAPH1, DIP2A, DNAJA1, DNAJA2, DNAJA4, DNAJB1, DNAJB14, DNAJB4, DNAJB6, DNAJB9, DNAJC1, DNAJC8, DNTTIP2, DOCK8, DOK2, DRAP1, DSTN, DUSP1, DUSP2, DUSP4, DUSP5, DYNC1H1, DYNLL1, EDF1, EEF1A1, EEF1B2, EEF1D, EEF2, EFHD2, EGR1, EID1, EIF1, EIF1AX, EIF1B, EIF2S2, EIF3A, EIF3D, EIF3E, EIF3F, EIF3G, EIF3H, EIF3I, EIF3J, EIF3K, EIF4A1, EIF4A2, EIF4A3, EIF4B, EIF4G2, EIF5, EIF5A, EIF5B, ELF1, ELL2, ELOB, ELOVL5, EMB, EMC7, EMD, EML4, EMP3, ENC1, ENG, ENO1, ENSA, ENY2, EP300, EPB41, EPC1, ERN1, ERO1B, ERP29, ETF1, ETS1, EVI2A, EVI2B, EVL, EWSR1, EZR, FABP5, FAM107B, FAM133B, FAM177A1, FAU, FBXO34, FBXW7, FCGR3A, FCMR, FGFBP2, FGFR1OP2, FKBP4, FKBP5, FLNA, FMNL1, FNBP1, FNBP4, FOS, FOSB, FOSL2, FOXN3, FOXP1, FRG1, FTH1, FTL, FUS, FXR1, FXYD5, FYB1, FYN, G0S2, G3BP1, G3BP2, GABARAPL1, GABARAPL2, GADD45A, GADD45B, GAPDH, GBP2, GBP5, GCC2, GGA2, GHITM, GIMAP4, GIMAP7, GLIPR1, GLS, GLUL, GMFG, GNAI2, GNAI3, GNAS, GNB1, GNG2, GNG5, GNL3, GNLY, GNPTAB, GOLGA4, GOLGB1, GPBP1, GPCPD1, GPR171, GPR183, GPR65, GPRIN3, GPS2, GPSM3, GPX4, GRB2, GSPT1, GSTK1, GSTP1, GTF2B, GTF3A, GTF3C6, GUK1, GYPC, GZMA, GZMB, GZMH, GZMK, GZMM, H1-10, H1-2, H2AX, H2AZ1, H2AZ2, H3-3A, H3-3B, H4C3, HAPSTR1, HBP1, HCLS1, HCST, HELB, HERPUD1, HERPUD2, HEXIM1, HIF1A, HIGD2A, HINT1, HLA-A, HLA-B, HLA-C, HLA-DMA, HLA-DPA1, HLA-DPB1, HLA-DQA1, HLA-DQB1, HLA-DRA, HLA-DRB1, HLA-DRB5, HLA-E, HLA-F, HMGB1, HMGB2, HMGN1, HMGN2, HNRNPA0, HNRNPA1, HNRNPA2B1, HNRNPA3, HNRNPAB, HNRNPC, HNRNPD, HNRNPDL, HNRNPF, HNRNPH1, HNRNPH3, HNRNPK, HNRNPL, HNRNPM, HNRNPR, HNRNPU, HNRNPUL1, HOPX, HP1BP3, HSP90AA1, HSP90AB1, HSP90B1, HSPA1A, HSPA1B, HSPA4, HSPA5, HSPA6, HSPA8, HSPA9, HSPB1, HSPD1, HSPE1, HSPH1, ICAM3, ID2, IDI1, IDS, IER2, IER5, IER5L, IFI16, IFITM1, IFITM2, IFITM3, IFNG, IFNGR1, IFRD1, IK, IKZF1, IKZF3, IL10RA, IL2RB, IL2RG, IL32, IL6ST, IL7R, ILF2, ILF3, INPP5D, INSIG1, INTS6, IQGAP1, IQGAP2, IRF1, IRF4, ISCA1, ISCU, ISG15, ISG20, ITGA4, ITGAL, ITGB1, ITGB2, ITK, ITM2A, ITM2B, ITSN2, IVNS1ABP, JAK1, JCHAIN, JMJD1C, JMJD6, JMY, JOSD1, JPT1, JTB, JUN, JUNB, JUND, KANSL1, KAT6A, KDM2A, KDM5A, KDM6B, KHDRBS1, KIF21A, KIF2A, KIF5B, KLF2, KLF3, KLF6, KLRB1, KLRD1, KLRF1, KLRG1, KMT2A, KMT2C, KMT2E, KPNA2, KPNB1, KRAS, KRR1, KRT10, KTN1, LAG3, LAMTOR5, LAPTM4A, LAPTM5, LBH, LBR, LCK, LCP1, LDHA, LDHB, LEPROTL1, LGALS1, LIMD2, LITAF, LMNA, LPIN2, LRRFIP1, LSM14A, LSM7, LSM8, LSP1, LTB, LUC7L, LUC7L3, LY6E, LY9, LYAR, LYST, MACF1, MAF, MAFF, MAGOH, MANF, MAP1LC3B, MAP2K3, MAP3K2, MAP3K8, MAP4K4, MAPK1IP1L, MAPRE2, MARCKSL1, MAT2A, MATK, MBNL1, MBP, MCL1, MDM4, MECP2, MED10, MED4, MEF2C, METAP2, METRNL, MGP, MIDEAS, MIDN, MIER1, MIF, MKNK2, MOB1A, MOB4, MORF4L1, MORF4L2, MPHOSPH8, MRFAP1, MRPL1, MRPL18, MRPL33, MRPL57, MRPS6, MS4A1, MSN, MT2A, MTCH1, MTDH, MTPN, MYADM, MYCBP2, MYH9, MYL12A, MYL12B, MYL6, MYLIP, MZT2A, MZT2B, N4BP1, N4BP2L2, NAA50, NABP1, NACA, NAMPT, NAP1L1, NAP1L4, NASP, NCK1, NCOA3, NCOA7, NCOR1, NDFIP1, NDUFA1, NDUFA11, NDUFA12, NDUFA13, NDUFA2, NDUFA3, NDUFA6, NDUFB1, NDUFB11, NDUFB2, NDUFB4, NDUFB8, NDUFC2, NDUFS5, NEDD8, NEU1, NFAT5, NFE2L2, NFKB1, NFKB2, NFKBIA, NFKBIZ, NIBAN1, NIPBL, NKG7, NKTR, NOL7, NONO, NOP10, NOP53, NOP56, NOP58, NPM1, NR3C1, NR4A1, NR4A2, NR4A3, NRDC, NSA2, NSD3, NSMCE3, NUCKS1, NUCLEOLIN, NUDC, NUFIP2, NUP98, OAZ1, ODC1, OFD1, OGA, OGT, OPTN, ORMDL1, OSBPL8, OST4, OSTF1, OTULIN, P2RY10, P2RY8, P4HB, PA2G4, PABPC1, PAFAH1B1, PAIP2, PAK2, PAPOLA, PARK7, PARP14, PARP8, PAXX, PBXIP1, PCBP1, PCBP2, PCM1, PCSK7, PDCD1, PDCD4, PDCL3, PDE3B, PDE4B, PDE4D, PDE7A, PDIA3, PDIA6, PEBP1, PELI1, PER1, PET100, PFDN2, PFDN5, PFKFB3, PFN1, PGAM1, PGK1, PHACTR1, PHF1, PHF20, PHF20L1, PHF3, PHIP, PHLDA1, PIK3IP1, PIK3R1, PIM1, PIM3, PIP4K2A, PITHD1, PITPNC1, PLAAT4, PLAC8, PLCG2, PLEK, PLEKHA2, PLEKHO1, PLIN2, PLK3, PLP2, PMAIP1, PNISR, PNN, PNPLA8, PNRC1, PNRC2, POLR1D, POLR2A, POLR2K, POLR2L, POLR3E, POMP, PPA1, PPDPF, PPHLN1, PPIA, PPIB, PPIG, PPIL4, PPM1K, PPP1CB, PPP1R10, PPP1R12A, PPP1R15A, PPP1R2, PPP2CA, PPP2R5C, PPP4R3A, PRDM1, PRDM2, PRDX1, PRDX2, PRDX6, PRELID1, PRF1, PRKAR1A, PRKAR2A, PRKCB, PRKCH, PRKX, PRMT2, PRMT9, PRNP, PRP4K, PRPF38B, PRPF40A, PRR13, PRRC2C, PRSS23, PSAP, PSIP1, PSMA1, PSMA3, PSMA7, PSMB1, PSMB4, PSMB6, PSMB8, PSMB9, PSMD8, PSME1, PSME2, PSME4, PTBP1, PTGDS, PTGER4, PTGES3, PTMA, PTP4A1, PTP4A2, PTPN1, PTPN22, PTPN4, PTPN7, PTPRC, PYHIN1, RAB11A, RAB11FIP1, RAB14, RAB21, RAB27A, RAB2A, RAB5IF, RAB8B, RAB9A, RABAC1, RABGAP1L, RAC1, RAC2, RACK1, RAD21, RALGAPA1, RAN, RANBP2, RAP1A, RAP1B, RAP2B, RASA2, RASGEF1B, RASGRP1, RASSF5, RB1CC1, RBBP6, RBIS, RBM25, RBM3, RBM33, RBM38, RBM39, RBM5, RBM6, RBM8A, RBMX, REEP5, REL, RESF1, REV3L, RFC1, RGCC, RGS1, RGS2, RHEB, RHOA, RHOB, RHOF, RHOG, RHOH, RILPL2, RIOK3, RIPOR2, RNF115, RNF125, RNF149, RNF166, RNF168, RNF19A, RNF213, RNF7, RNMT, RNPS1, ROCK1, ROMO1, RORA, RPL10, RPL10A, RPL11, RPL12, RPL13, RPL13A, RPL14, RPL15, RPL17, RPL18, RPL18A, RPL19, RPL21, RPL22, RPL22L1, RPL23, RPL23A, RPL24, RPL26, RPL27, RPL27A, RPL28, RPL29, RPL3, RPL30, RPL31, RPL32, RPL34, RPL35, RPL35A, RPL36, RPL36A, RPL36AL, RPL37, RPL37A, RPL38, RPL39, RPL4, RPL41, RPL5, RPL6, RPL7, RPL7A, RPL7L1, RPL8, RPL9, RPLP0, RPLP1, RPLP2, RPS10, RPS11, RPS12, RPS13, RPS14, RPS15, RPS15A, RPS16, RPS17, RPS18, RPS19, RPS2, RPS20, RPS21, RPS23, RPS24, RPS25, RPS26, RPS27, RPS27A, RPS27L, RPS28, RPS29, RPS3, RPS3A, RPS4X, RPS4Y1, RPS5, RPS6, RPS7, RPS8, RPS9, RPSA, RRBP1, RSBN1, RSBN1L, RSF1, RSL1D1, RSL24D1, RSRC2, RSRP1, RTF1, RTN4, RTRAF, RUNX3, RWDD1, S100A10, S100A11, S100A4, S100A6, S1PR4, SAFB2, SAMD3, SAMD9, SAMSN1, SAP18, SAR1A, SARAF, SAT1, SBDS, SC5D, SCAF11, SCAND1, SDCBP, SEC14L1, SEC61B, SEC61G, SEC62, SELENOK, SELENOS, SELENOT, SELENOW, SEM1, SEPTIN2, SEPTIN6, SEPTIN7, SEPTIN9, SERBP1, SERF2, SERINC1, SERINC3, SERP1, SERPINB1, SERPINB9, SERTAD1, SET, SETD2, SETX, SF1, SF3B1, SF3B2, SF3B5, SF3B6, SFPQ, SH2D1A, SH2D2A, SH3BGRL, SH3BGRL3, SH3GLB1, SH3KBP1, SIK3, SIRT7, SKAP1, SKIL, SKP1, SLA, SLA2, SLBP, SLC20A1, SLC25A3, SLC25A5, SLC25A6, SLC2A3, SLC38A1, SLC38A2, SLC3A2, SLC4A7, SLC5A3, SLC7A5, SLTM, SLU7, SMAP2, SMARCA2, SMARCA5, SMCHD1, SMG1, SNRNP200, SNRPB, SNRPB2, SNRPD1, SNRPD2, SNRPD3, SNRPF, SNRPG, SNU13, SNX3, SOCS1, SOCS3, SOD1, SON, SP100, SP110, SP140, SPAG9, SPARCL1, SPCS1, SPCS2, SPCS3, SPEN, SPN, SPOCK2, SPON2, SPTAN1, SPTY2D1, SQSTM1, SRGN, SRI, SRP14, SRP19, SRP54, SRRM1, SRRM2, SRSF10, SRSF11, SRSF2, SRSF3, SRSF4, SRSF5, SRSF6, SRSF7, SRSF9, SS18L2, SSB, SSBP1, SSR2, SSR4, ST13, ST3GAL1, STAG2, STAT3, STAT4, STIP1, STK10, STK17A, STK17B, STK4, STOM, STRAP, STX11, SUB1, SUGT1, SUMO1, SUMO2, SUN2, SUPT4H1, SUPT5H, SURF4, SYAP1, SYF2, SYNE1, SYNE2, SYNRG, SYTL2, SYTL3, TACC1, TAF1D, TAF7, TAGAP, TAGLN2, TANK, TAOK3, TAPBP, TAX1BP1, TBCA, TCEA1, TCF25, TCF4, TCF7, TCP1, TENT4B, TENT5C, TERF1, TERF2IP, TES, TET2, TGFB1, TGFBR2, TGIF1, TGOLN2, THRAP3, TIGIT, TIPARP, TLE4, TLE5, TLN1, TM9SF3, TMA7, TMBIM6, TMEM165, TMEM258, TMEM259, TMEM50A, TMEM59, TMEM71, TMF1, TMOD3, TMSB10, TMSB4X, TMX4, TNFAIP3, TNFAIP8, TNFRSF1B, TNFRSF9, TNFSF9, TNRC6B, TOB1, TOB2, TOMM20, TOMM7, TOP1, TOX4, TPI1, TPM3, TPM4, TPR, TPT1, TRA2A, TRA2B, TRABD, TRAM1, TRAPPC10, TRAT1, TRIM22, TRIM38, TRIR, TRMT112, TSC22D1, TSC22D3, TSPO, TSPYL2, TTC14, TTC3, TTN, TUBA1A, TUBA1B, TUBA4A, TUBB4B, TUT4, TXN, TXNIP, TYROBP, U2SURP, UAP1, UBA52, UBALD2, UBB, UBC, UBE2A, UBE2B, UBE2D2, UBE2D3, UBE2H, UBE2I, UBE2K, UBE2L3, UBE2S, UBL5, UBXN1, UBXN4, UCP2, UFC1, UFM1, UGP2, UPF2, UPP1, UQCR10, UQCR11, UQCRB, UQCRH, UQCRQ, USP15, USP16, USP34, USP36, USP8, UTRN, UXT, VAMP2, VAMP8, VAPA, VDAC2, VIM, VMP1, VPS13C, VPS37B, VPS4B, VSIR, VWF, WAC, WASF2, WBP11, WIPF1, WNK1, WSB1, WTAP, XBP1, XCL2, XRCC5, XRCC6, YBX1, YBX3, YME1L1, YPEL5, YTHDC1, YWHAB, YWHAE, YWHAQ, YWHAZ, YY1, ZBTB1, ZBTB20, ZBTB7A, ZC3H13, ZC3H15, ZC3H18, ZC3HAV1, ZEB2, ZFAND2A, ZFAND5, ZFC3H1, ZFP36, ZFP36L1, ZFP36L2, ZNF207, ZNF292, ZNF331, ZNF644, ZNF706, ZRANB2

Column: si_table_6_ddac043.xlsx-vein-gene
Caption: (n = 10) and neovascular AMD (n = 2) donors across all cell populations (**Supplementary Material, Table S6**)  Click here for additional data file
Genes (1621): A2M, AAK1, ABCB1, ABHD17A, ABHD5, ABI2, ABL2, ABLIM1, ACAP2, ACKR1, ACKR3, ACTB, ACTG1, ACTN1, ACTN4, ACTR2, ACTR3, ACVRL1, ADAM10, ADAM15, ADAMTS1, ADAMTS9, ADAR, ADCY4, ADD1, ADGRF5, ADGRG1, ADGRG6, ADGRL4, ADIPOR2, ADIRF, AFDN, AFF1, AFF4, AHI1, AHNAK, AKAP12, AKAP13, AKAP9, AKT3, ALCAM, ALDH2, ALPL, AMD1, ANAPC16, ANKRD11, ANKRD12, ANKRD17, ANKRD50, ANP32B, ANP32E, ANXA1, ANXA2, ANXA5, AP2B1, AP2M1, APBB2, APLP2, APOLD1, APP, APPL1, ARF1, ARF4, ARF6, ARGLU1, ARHGAP26, ARHGAP29, ARHGDIA, ARHGDIB, ARHGEF12, ARID1B, ARID4B, ARID5A, ARID5B, ARIH1, ARL2, ARL4A, ARL5B, ARL6IP1, ARL6IP5, ARLN, ARPC1B, ARPC2, ARPC3, ARPC5, ARRDC3, ASAP1, ASH1L, ASXL1, ATF3, ATF4, ATF7IP, ATN1, ATP1A1, ATP1B3, ATP2A2, ATP2B4, ATP5F1A, ATP5F1B, ATP5F1C, ATP5F1D, ATP5F1E, ATP5IF1, ATP5MC2, ATP5ME, ATP5MG, ATP5MJ, ATP5MK, ATP5PD, ATP5PF, ATP5PO, ATP6AP2, ATP6V0E1, ATP6V1G1, ATP8B1, ATRAID, ATRX, B2M, B4GALT1, B4GALT5, BACH1, BAG1, BAG3, BAZ1A, BAZ2A, BAZ2B, BBLN, BBX, BCAM, BCAP29, BCAP31, BCL3, BCLAF1, BDP1, BEX3, BHLHE40, BIRC3, BIRC6, BLTP1, BMP2, BMP4, BMPR2, BNIP2, BNIP3L, BOD1L1, BPTF, BRAF, BRD10, BRD2, BRD4, BRI3, BRK1, BRWD1, BSG, BST2, BTF3, BTG1, BTG2, BZW1, C11orf58, C11orf96, C12orf57, C19orf53, C2CD4B, C5orf24, C6orf62, CA2, CA4, CALCOCO2, CALCRL, CALD1, CALM1, CALM2, CALR, CAMLG, CAMSAP2, CAMTA1, CANX, CAP1, CAPN2, CAPNS1, CAPZA2, CAPZB, CARD8, CARHSP1, CASP4, CAST, CAV1, CAV2, CAVIN1, CAVIN2, CBX3, CCAR1, CCDC47, CCDC50, CCDC68, CCDC71L, CCDC85B, CCDC88A, CCL14, CCL2, CCL23, CCN1, CCN2, CCND1, CCNI, CCNL1, CCNL2, CCNY, CCT6A, CD14, CD151, CD34, CD46, CD55, CD59, CD63, CD74, CD81, CD9, CD93, CD99, CDC37, CDC42, CDC42BPA, CDC42BPB, CDC50A, CDH5, CDK13, CDK17, CDKN1A, CDKN1B, CDKN1C, CDV3, CEBPB, CEBPD, CEBPZ, CEMIP2, CEP350, CERT1, CFAP97, CFDP1, CFH, CFL1, CFLAR, CGGBP1, CHCHD2, CHD1, CHD2, CHD4, CHD9, CHMP2A, CHMP3, CHMP5, CHST12, CHSY1, CHURC1, CIRBP, CITED2, CLDN5, CLEC14A, CLEC2B, CLEC3B, CLIC1, CLIC2, CLIC4, CLIP1, CLK1, CLTA, CLTC, CLU, CMIP, CMPK1, CNBP, CNKSR3, CNN3, CNOT2, CNOT8, CNTNAP3B, COL18A1, COL8A1, COMMD6, COPS9, COTL1, COX17, COX4I1, COX5B, COX6A1, COX6B1, COX6C, COX7A1, COX7A2, COX7A2L, COX7B, COX7C, COX8A, COXFA4, CP, CPD, CPE, CPEB4, CPNE3, CREBRF, CRIM1, CRIP2, CRK, CRYBG3, CSDE1, CSNK1A1, CSRNP1, CSRP2, CST3, CSTB, CTNNA1, CTNNAL1, CTNNB1, CTNND1, CTSB, CTSC, CTSD, CTSH, CTSL, CTTNBP2NL, CUL3, CWF19L2, CX3CL1, CXCL1, CXCL12, CXCL2, CXCL3, CXCL8, CYB5A, CYB5R3, CYCS, CYLD, CYP1B1, CYTH1, CYYR1, DAB2, DAD1, DAZAP2, DDIT3, DDIT4, DDX17, DDX18, DDX21, DDX24, DDX3X, DDX46, DDX5, DDX6, DEK, DEPP1, DHRS7, DHX36, DIPK2A, DIPK2B, DIS3, DLC1, DLG1, DLL1, DNAJA1, DNAJB1, DNAJB14, DNAJB4, DNAJB6, DNAJB9, DNAJC1, DNAJC15, DNAJC3, DNAJC8, DNASE1L3, DNMT1, DOCK9, DPYSL2, DST, DSTN, DUSP1, DUSP23, DUSP5, DUSP6, DUT, DYNC1H1, DYNC1I2, DYNC1LI2, DYNLL1, DYNLRB1, ECE1, ECH1, ECHDC2, ECSCR, EDF1, EDN1, EEA1, EEF1A1, EEF1B2, EEF1D, EEF2, EFCAB14, EFEMP1, EFNA1, EFNB1, EFNB2, EGFL7, EGR1, EHD4, EID1, EIF1, EIF1AX, EIF1B, EIF2AK2, EIF2S2, EIF3A, EIF3D, EIF3E, EIF3F, EIF3G, EIF3H, EIF3I, EIF3J, EIF3K, EIF3L, EIF4A2, EIF4A3, EIF4B, EIF4G1, EIF4G2, EIF4G3, EIF4H, EIF5, EIF5B, ELF1, ELF2, ELK3, ELK4, ELOB, ELOC, EMCN, EMP1, EMP2, EMP3, ENDOD1, ENG, ENO1, ENSA, ENTPD1, ENY2, EPAS1, EPB41L2, EPC1, EPHB4, EPHX1, ERBIN, ERG, ERH, ESAM, ETS1, ETS2, ETV6, EWSR1, FAM133B, FAM241A, FAU, FAXDC2, FBLN2, FCGRT, FCHO2, FDPS, FERMT2, FEZ2, FGFR1OP2, FILIP1L, FIS1, FKBP1A, FKBP2, FKBP5, FKBP9, FLI1, FLNA, FLNB, FLOT1, FLT1, FMO2, FN1, FNBP4, FNIP2, FOS, FOSB, FOSL2, FOXC1, FOXN3, FOXO1, FOXO3, FOXP1, FRY, FRYL, FTH1, FTL, FUS, FXR1, FXYD5, G3BP1, G3BP2, GABARAPL1, GABARAPL2, GADD45A, GADD45B, GALNT15, GAPDH, GARRE1, GAS6, GASK1B, GATAD1, GBP1, GBP2, GBP4, GCC2, GDF15, GDI2, GGNBP2, GIMAP1, GIMAP4, GIMAP7, GIMAP8, GINM1, GJA1, GLS, GLUL, GNAI2, GNAI3, GNAQ, GNAS, GNB1, GNB4, GNG11, GNG5, GNS, GOLGA4, GOLGB1, GOLIM4, GOLM1, GPATCH2L, GPBP1, GPX4, GRB10, GRN, GSN, GSTK1, GSTO1, GSTP1, GTF2B, GTF2I, GUK1, H1-10, H2AX, H2AZ1, H2AZ2, H3-3A, H3-3B, H4C3, HADHA, HADHB, HAPSTR1, HBEGF, HBP1, HDAC7, HDGFL3, HDLBP, HECTD1, HEG1, HERC2, HERPUD1, HES1, HEXIM1, HIF3A, HINT1, HIPK2, HIPK3, HLA-A, HLA-B, HLA-C, HLA-DMA, HLA-DPA1, HLA-DPB1, HLA-DQA1, HLA-DQB1, HLA-DRA, HLA-DRB1, HLA-DRB5, HLA-E, HLA-F, HMBOX1, HMGB1, HMGB2, HMGN1, HMGN2, HMGN3, HNRNPA0, HNRNPA1, HNRNPA2B1, HNRNPA3, HNRNPAB, HNRNPC, HNRNPD, HNRNPDL, HNRNPF, HNRNPH1, HNRNPH3, HNRNPK, HNRNPM, HNRNPR, HNRNPU, HOOK3, HP1BP3, HPCAL1, HSBP1, HSD17B12, HSP90AA1, HSP90AB1, HSP90B1, HSPA1A, HSPA1B, HSPA5, HSPA8, HSPA9, HSPB1, HSPD1, HSPE1, HSPG2, HSPH1, HYAL2, ICAM1, ICAM2, ICAM4, ID1, ID2, ID3, IDI1, IER2, IER3, IER5, IER5L, IFI16, IFI27, IFI44L, IFI6, IFITM1, IFITM2, IFITM3, IFNGR1, IFRD1, IGFBP2, IGFBP4, IGFBP5, IGFBP6, IGFBP7, IK, IL13RA1, IL1R1, IL33, IL33R, IL4R, IL6ST, IL7R, ILF3, INSIG1, INTS6, IPO7, IQGAP1, IRAK3, IRF1, IRF2BP2, ISCU, ITGA10, ITGA5, ITGA6, ITGAV, ITGB1, ITGB4, ITM2A, ITM2B, ITPKC, ITPRID2, ITPRIP, JAK1, JAM2, JMJD1C, JUN, JUNB, JUND, KANK3, KANSL1, KAT6A, KBTBD2, KCTD12, KDELR1, KDELR2, KDM5A, KDM6B, KDR, KDSR, KHDRBS1, KIDINS220, KIF5B, KLF10, KLF2, KLF4, KLF6, KLF7, KLF9, KLHL24, KMT2A, KMT2C, KMT2E, KPNA4, KPNB1, KRAS, KRT10, KRTCAP2, KTN1, LAMB2, LAMP1, LAMP2, LAMTOR4, LAMTOR5, LAP3, LAPTM4A, LARS1, LDB2, LDHA, LDHB, LDLR, LEPR, LEPROT, LGALS1, LGALS3, LHFPL6, LIFR, LIMA1, LIMCH1, LIMS1, LIMS2, LITAF, LMAN1, LMCD1, LMNA, LMO2, LMO4, LPAR6, LPP, LRG1, LRP5, LRRC1, LRRC32, LRRFIP1, LTBP3, LUC7L3, LUZP1, LY6E, LYST, MACF1, MAFB, MAFF, MALL, MAN1A1, MAP1LC3B, MAP3K11, MAP3K3, MAP3K8, MAP4, MAP4K4, MARCHF6, MARCHF7, MARCKS, MARCKSL1, MAST4, MAT2A, MBD2, MBNL1, MBNL2, MCL1, MDFIC, MDM4, MED13, MED13L, MEF2A, MEF2C, MESD, METAP2, MGAT1, MGAT4A, MGP, MGST2, MGST3, MIDN, MIER1, MIF, MKLN1, MKNK2, MLLT6, MMRN1, MMRN2, MOB1A, MORF4L1, MORF4L2, MPHOSPH8, MPZL2, MRFAP1, MRPL33, MRTFB, MSI2, MSN, MSRB3, MT-ATP6, MT-ATP8, MT-CO1, MT-CO2, MT-CO3, MT-CYB, MT-ND1, MT-ND2, MT-ND3, MT-ND4, MT-ND4L, MT-ND5, MT-ND6, MT2A, MTCH1, MTDH, MTPN, MTUS1, MYCBP2, MYCT1, MYH9, MYL12A, MYL12B, MYL6, MYLIP, MYO10, MYOF, MYRIP, MZT2B, N4BP2L2, NABP1, NACA, NAMPT, NAP1L1, NASP, NBDY, NCKAP1, NCOA3, NCOA7, NCOR1, NDFIP1, NDRG1, NDUFA1, NDUFA12, NDUFA3, NDUFB1, NDUFB2, NDUFB4, NDUFC1, NDUFC2, NDUFS5, NECTIN2, NEDD4, NEDD8, NEDD9, NEMF, NFAT5, NFE2L1, NFE2L2, NFIA, NFIB, NFIC, NFKBIA, NFKBIZ, NHERF2, NIPBL, NKTR, NME3, NNMT, NOC3L, NOL7, NONO, NOP10, NOP53, NOSTRIN, NOTCH1, NPC2, NPDC1, NPM1, NR1D1, NR2F2, NR4A1, NRIP1, NRP1, NRP2, NSA2, NSD3, NSRP1, NSUN6, NUAK1, NUCB1, NUCB2, NUCKS1, NUCLEOLIN, NUDT3, NUDT4, NUFIP2, NUPR1, OAZ1, OCIAD1, ODF2L, OGA, OS9, OSMR, OST4, P2RY1, P4HB, PA2G4, PABPC1, PAFAH1B1, PAIP2, PAK2, PALMD, PAM, PAPOLA, PARK7, PARP14, PBX1, PCBP1, PCBP2, PCDH17, PCF11, PCM1, PCMTD1, PCNP, PDCD4, PDCD6IP, PDE2A, PDE4B, PDIA3, PDIA6, PDK4, PDLIM1, PDLIM5, PDS5B, PEA15, PEBP1, PECAM1, PELI1, PER1, PERP, PF4, PFDN2, PFDN5, PFN1, PGK1, PGRMC1, PHACTR2, PHACTR4, PHF3, PHIP, PHKB, PICALM, PIK3C2A, PIK3R1, PIK3R3, PIM3, PITPNB, PJA2, PKHD1L1, PKM, PKN2, PKP4, PLAAT3, PLAT, PLCG2, PLEKHA1, PLIN2, PLK2, PLK3, PLPP1, PLPP3, PLS3, PLSCR1, PLSCR4, PLVAP, PLXND1, PMAIP1, PMP22, PNISR, PNN, PNP, PNPLA2, PNRC1, PNRC2, PODXL, POGZ, POLE4, POLK, POLR2A, POLR2L, POMP, PON2, POSTN, PPA1, PPBP, PPDPF, PPFIBP1, PPIA, PPIB, PPIG, PPP1CB, PPP1R10, PPP1R12A, PPP1R15A, PPP1R15B, PPP2CB, PPP2R2A, PPP3CA, PPP4R2, PRCP, PRDX1, PRDX2, PRDX5, PRDX6, PREX1, PREX2, PRKAR1A, PRKCH, PRKDC, PRMT1, PRMT2, PRNP, PROCR, PRP4K, PRPF38B, PRPF40A, PRRC2B, PRRC2C, PRSS23, PRXL2A, PSAP, PSIP1, PSMA1, PSMA7, PSMB1, PSMB3, PSMB8, PSMB9, PSME1, PSME2, PTBP1, PTBP3, PTGDS, PTGES3, PTGS2, PTMA, PTMS, PTP4A2, PTPN1, PTPN12, PTPRA, PTPRB, PTPRG, PTPRM, PTTG1IP, PUM1, PURA, PXN, QKI, RAB11A, RAB13, RAB14, RAB21, RAB27A, RAB2A, RAB5A, RAB5C, RAB7A, RABAC1, RAC1, RACK1, RAD21, RALBP1, RALGAPA2, RAMP2, RAMP3, RAN, RAP1A, RAP1B, RAPGEF5, RAPH1, RASAL2, RASIP1, RB1CC1, RBBP6, RBM17, RBM25, RBM26, RBM3, RBM39, RBM5, RBM8A, RBMS2, RBMS3, RBMX, RBP7, RBX1, RDH10, RDX, REEP5, REL, RERE, RESF1, REV3L, RFC1, RGCC, RHEB, RHOA, RHOB, RHOC, RIF1, RIPOR1, RLIM, RNASE1, RND1, RND3, RNF144B, RNF145, RNF19A, RNF213, RNH1, RO60, ROBO4, ROCK1, ROCK2, RPGR, RPL10, RPL10A, RPL11, RPL12, RPL13, RPL13A, RPL14, RPL15, RPL17, RPL18, RPL18A, RPL19, RPL21, RPL22, RPL22L1, RPL23, RPL23A, RPL24, RPL26, RPL27, RPL27A, RPL28, RPL29, RPL3, RPL30, RPL31, RPL32, RPL34, RPL35, RPL35A, RPL36, RPL36A, RPL36AL, RPL37, RPL37A, RPL38, RPL39, RPL4, RPL41, RPL5, RPL6, RPL7, RPL7A, RPL8, RPL9, RPLP0, RPLP1, RPLP2, RPN2, RPS10, RPS11, RPS12, RPS13, RPS14, RPS15, RPS15A, RPS16, RPS17, RPS18, RPS19, RPS2, RPS20, RPS21, RPS23, RPS24, RPS25, RPS26, RPS27, RPS27A, RPS27L, RPS28, RPS29, RPS3, RPS3A, RPS4X, RPS4Y1, RPS5, RPS6, RPS6KA2, RPS6KA3, RPS7, RPS8, RPS9, RPSA, RRBP1, RSF1, RSL1D1, RSL24D1, RSPO3, RSRC2, RSRP1, RTF1, RTN4, RTRAF, RUNX1T1, RWDD1, RYBP, S100A10, S100A11, S100A13, S100A16, S100A6, S1PR1, SAFB2, SAP18, SARAF, SASH1, SAT1, SAV1, SBDS, SCAF11, SCARB2, SCARF1, SCN1B, SCP2, SDCBP, SEC11A, SEC14L1, SEC31A, SEC61B, SEC61G, SEC62, SEC63, SELE, SELENOF, SELENOH, SELENOK, SELENOM, SELENOP, SELENOW, SELP, SEM1, SEMA3A, SEMA6A, SEMA6B, SENP6, SEPTIN7, SERBP1, SERF2, SERINC1, SERINC3, SERP1, SERPINB1, SERPINB6, SERPINH1, SERTAD1, SESN3, SET, SETD2, SETD5, SETX, SF1, SF3B1, SF3B2, SF3B6, SFPQ, SGK1, SH3BGRL, SH3BGRL2, SH3BGRL3, SH3BP5, SH3GLB1, SHANK3, SHC1, SHROOM1, SHROOM4, SIVA1, SIX3, SKIL, SKP1, SLC12A2, SLC20A1, SLC25A3, SLC25A37, SLC25A5, SLC25A6, SLC2A3, SLC38A2, SLC3A2, SLC44A1, SLC44A2, SLC6A6, SLCO2A1, SLFN11, SLFN5, SLK, SLTM, SMAD2, SMAD6, SMAD7, SMARCA2, SMARCA5, SMCHD1, SMG1, SMURF2, SNCG, SNRNP70, SNRPB, SNRPD2, SNRPF, SNRPG, SNTB2, SNU13, SNX3, SOCS2, SOCS3, SOD1, SOD2, SON, SOS1, SOX18, SOX4, SOX7, SP100, SPAG9, SPARC, SPARCL1, SPART, SPCS1, SPCS2, SPCS3, SPEN, SPNS2, SPRY1, SPTAN1, SPTBN1, SPTLC2, SQSTM1, SREK1, SRGN, SRP14, SRP9, SRPK2, SRPX, SRRM1, SRRM2, SRSF10, SRSF11, SRSF2, SRSF3, SRSF4, SRSF5, SRSF7, SRSF9, SSB, SSR2, SSR3, SSR4, ST13, ST3GAL1, STAG2, STARD8, STAT3, STAU1, STC1, STOM, SUB1, SULF2, SUMO2, SUN1, SVIP, SWAP70, SYF2, SYNCRIP, SYNE1, SYNE2, SYNGR2, SYPL1, TACC1, TAF15, TAF1D, TAF7, TAGLN2, TAMALIN, TAOK1, TAPBP, TAX1BP1, TBC1D15, TBCA, TBL1XR1, TCEA1, TCEAL4, TCEAL9, TCF25, TCF4, TCIM, TCN2, TCP1, TEAD1, TEK, TERF2IP, TFPI, TGFB1, TGFBR2, TGFBR3, TGM2, TGOLN2, THBD, THOC2, THRAP3, THSD7A, TIAL1, TIE1, TIMP1, TIMP2, TIMP3, TINAGL1, TIPARP, TJP1, TLE5, TLL1, TLN1, TLR4, TM4SF1, TM4SF18, TM9SF3, TMA7, TMBIM4, TMBIM6, TMCO1, TMED10, TMED9, TMEM109, TMEM123, TMEM14C, TMEM165, TMEM219, TMEM245, TMEM258, TMEM259, TMEM50A, TMEM59, TMEM88, TMOD3, TMSB10, TMSB4X, TMT1A, TNFAIP2, TNFAIP3, TNFRSF10D, TNFRSF1A, TNFSF10, TNPO1, TNRC6B, TNS2, TOB1, TOMM20, TOMM7, TOP1, TPI1, TPM1, TPM3, TPM4, TPR, TPST2, TPT1, TRA2A, TRA2B, TRAM1, TRIB1, TRIM44, TRIM56, TRIOBP, TRIP11, TRIP12, TRIR, TRMT112, TSC22D1, TSC22D2, TSC22D3, TSHZ2, TSPAN14, TSPAN18, TSPAN4, TSPO, TSPYL2, TTC19, TTC3, TUBA1A, TUBA1B, TUBA1C, TUBB, TUBB4B, TUBB6, TUT4, TXN, TXNIP, U2SURP, UACA, UBA52, UBB, UBC, UBE2B, UBE2D2, UBE2D3, UBE2H, UBE2S, UBL5, UBR5, UBXN1, UBXN4, UFM1, UGCG, UGP2, UPF2, UPF3A, UPP1, UQCR11, UQCRB, UQCRH, UQCRQ, USP34, USP53, USP8, UTRN, VAMP2, VAMP5, VAPA, VCAM1, VCP, VGLL4, VIM, VMP1, VPS13A, VPS13C, VPS28, VWA1, VWF, WAC, WARS1, WASF2, WDR83OS, WNK1, WSB1, WTAP, WWTR1, XAF1, XBP1, XIAP, XRCC5, XRCC6, XRN1, XRN2, YBX1, YBX3, YES1, YME1L1, YPEL2, YTHDC1, YWHAB, YWHAE, YWHAG, YWHAH, YWHAQ, YWHAZ, YY1, ZBTB10, ZBTB16, ZBTB18, ZBTB20, ZBTB38, ZBTB7A, ZC3H13, ZC3H15, ZC3HAV1, ZEB1, ZFAND5, ZFHX3, ZFP36, ZFP36L1, ZFP36L2, ZKSCAN1, ZNF207, ZNF267, ZNF292, ZNF385D, ZNF503, ZNF638, ZNF706, ZNHIT1, ZRANB2
